Gene lists read by software from the paper's tables and supplementary files (Rummagene). Names were converted to human gene symbols, whatever the organism studied; row order is not kept.

Genes (11): ACTB CREB3 CREB3L1 CREB3L2 CREB3L3 GFAP HERPUD1 HPRT1 HSPA5 MAP2 PRNP
Column: srep42285.nxml--ID
Caption: PCR amplification. The sequences of the primers used for PCR amplification are listed in **Table 1**  Primer sequences used for PCRPCROASISRBBF2H7CREBHAIbZIPLUMANPRNPHSPA5HPRT1MAP2GFAPsXBP1LumanHprt1Quantitative PCRChromatin immunoprecipitationHERPUD1ACTB

Paper: PMC5304227
